Paper: PMC8071037
Gene lists read by software from the paper's tables and supplementary files (Rummagene). Names were converted to human gene symbols, whatever the organism studied; row order is not kept.

Column: materials-14-01971.nxml--Name
Caption: the results in Table 8, Esmaeilkhanian et al. [40] (Table 9), and Grünewald [41] (**Table 10**)  Comparison between experimental values, models, and error estimated for self-compacting concrete (Grünewald [41])OS1OS2OS3OS4OS5OS6OS7OS8OS9
Genes (6): ASPN, CTDSP2, FRZB, GDF5, MATN3, OS9
